Paper: PMC4840837
Gene lists read by software from the paper's tables and supplementary files (Rummagene). Names were converted to human gene symbols, whatever the organism studied; row order is not kept.

Column: etm-11-05-1685.nxml--Gene
Caption: primed with Oligo(dT)18 primers (cat. no. K1631; Thermo Fisher Scientific, Inc.; primers listed in **Table I**)  Sequences of primers used for semi-quantitative reverse transcription-polymerase chain reactionATF3BaxBcl-2Caspase-3GAP-43MHC IMMP9TNF-αVEGFGAPDH
Genes (6): ATF3, BCL2, GAP43, GAPDH, MMP9, VEGFA
